Paper: PMC3247853
Gene lists read by software from the paper's tables and supplementary files (Rummagene). Names were converted to human gene symbols, whatever the organism studied; row order is not kept.

Column: 1477-5956-9-73.nxml--Gene_ID
Caption: and Box-Cox transformations are presented in Figure 2B and Additional File 2. Further, table **1**  Akaike's information criterionENSG00000118271ENSG00000204359ENSG00000112936ENSG00000131187ENSG00000173372ENSG00000081237ENSG00000117601ENSG00000091513ENSG00000114200ENSG00000091583ENSG00000124491ENSG00000150782ENSG00000091136ENSG00000012223ENSG00000108666ENSG00000047457ENSG00000167711ENSG00000168811ENSG00000171564ENSG00000110711ENSG00000080618ENSG00000010610ENSG00000014257ENSG00000068796ENSG00000178772ENSG00000028137ENSG00000175899ENSG00000049239ENSG00000058056ENSG00000152942ENSG00000143543ENSG00000065833ENSG00000184500ENSG00000143157ENSG00000143318ENSG00000166165ENSG00000142208ENSG00000130234ENSG00000102032ENSG00000160211ENSG00000120885ENSG00000111674ENSG00000150907ENSG00000110244ENSG00000179091ENSG00000104365ENSG00000090339ENSG00000163736ENSG00000183671ENSG00000005421ENSG00000103343ENSG00000113140ENSG00000143278ENSG00000104368ENSG00000069702ENSG00000143382
Genes (55): JTB H6PD TGFBR3 APOA4 ICAM1 PPBP ACE2 APOH SERPINF2 PTPRC IL18 C1QA F12 TNFRSF1B SERPINC1 ENO2 CKB ADAMTSL4 CPN2 AIP LAMB1 TF ZNF174 ME1 F13A1 CPB2 IKBKB CD4 A2M CP PROS1 RENBP CYC1 PLAT RAD17 CMKLR2 C17orf75 BCHE LTF G6PD CLU POGK SPARC ACP3 PON1 KIF2A F13B CASQ1 FOXO1 IL12A AKT1 USP13 FGB TTR C7
